Gene lists read by software from the paper's tables and supplementary files (Rummagene). Names were converted to human gene symbols, whatever the organism studied; row order is not kept.

Genes (24): ATIC CYBRD1 CEP104 WDCP NGF DNALI1 SUMF1 NRDC FAM228B SUCO NSUN4 TIPRL SCN9A LURAP1 KYNU DOK1 TMEM185B TTC27 UBXN2A UBE2F GPX7 CTSK GOLPH3L TP53I3
Column: 41598_2025_85900_MOESM1_ESM.pdf-0-ID

Genes (28): RUFY1 VPS28 SFT2D1 AFDN CDC42SE2 TDRD6 SENP6 ZNF718 TONSL TNPO3 SLC25A27 ADAM28 ME1 PCGF3 ZNG1A TEX264 MAPKAPK3 ADAM32 PDE1C RNASET2 NUP155 DYNLT1 CPSF1 NEK11 DCBLD1 CPVL MYLK4 HIP1
Column: 41598_2025_85900_MOESM1_ESM.pdf-1-ANKRD28

Genes (26): ASAH2B AKR1C1 CCDC77 GLIPR1L2 HMBS TAGLN STOX1 UTP20 PTPRD WASHC3 RALGAPA1 LRMDA AMDHD1 SFXN4 NAALAD2 FBXW8 CBLN3 MRPS16 GLIPR1 ROBO3 NOC3L ZNF641 SIDT2 FRAT2 WARS1 ZNF33B
Column: 41598_2025_85900_MOESM1_ESM.pdf-2-PDCD1LG2

Genes (29): TELO2 DCAKD NME4 RCN3 MAPK3 SHMT1 SPATA33 DBF4B POLI ME2 DSG2 ZNF100 RABAC1 FAM234A ACSM5 AP3S2 FCGRT NUDT7 A1BG CACTIN ZNF577 NPRL3 CD320 CD22 ZNF254 SEPTIN4 SLC39A6 ELP2 SLC44A2
Column: 41598_2025_85900_MOESM1_ESM.pdf-3-AP3S2

Genes (6): COL18A1 PI4KA COL9A3 POFUT2 TCFL5 AIFM3
Column: 41598_2025_85900_MOESM1_ESM.pdf-4-ITPA

Paper: PMC11724956
